Gene lists read by software from the paper's tables and supplementary files (Rummagene). Names were converted to human gene symbols, whatever the organism studied; row order is not kept.

Genes (9): AFP, GAPDH, KDR, MIXL1, PAX6, POU5F1, SOX1, SOX17, SOX2
Column: v1.xml-Table_2-Gene

Paper: PMC4943838
